Gene lists read by software from the paper's tables and supplementary files (Rummagene). Names were converted to human gene symbols, whatever the organism studied; row order is not kept.

Genes (58): RAC2, FILIP1L, IER5L, ANO1, SLC9A2, PARD6A, SESN2, MYPN, HCAR1, TNIP3, NIM1K, PECAM1, SYNC, GALNT15, GALNT6, MYCL, RSAD2, CASKIN1, CCL5, CYP24A1, HES4, GPR75, TXNIP, JDP2, ZNF599, TLR10, GRAMD1C, INSIG1, SP9, ZDHHC1, SSMEM1, RAB12, POMGNT2, RGS6, CEP97, NBEAL2, ENPP3, ARMC5, THRA, FAM171B, IL15, CCNO, RASSF4, LTB4R, PPARGC1B, SLC7A11, GOLGA7B, INSYN1, LRP8, ISG15, S1PR1, DRAXIN, MC3R, ST3GAL5, NR4A1, CTHRC1, PGBD5, CHAC1
Column: OMCL2020-5974157.nxml--Gene_name
Caption: upregulated DEGs in CON vs. DON, but they were downregulated in DON vs. GAD (**Table 1**)  The summary of 63 coexpressed DEGs in CON vs. DON and DON vs. GADMYPNCTHRC1FILIP1LRSAD2HES4S1PR1GOLGA7BHCAR1ARMC5FAM171BISG15IL-15CCL5RAC2GALNT15ANO1PGBD5LTB4RTNIP3PECAM1—RGS6GALNT6TXNIPINSYN1SESN2JDP2MYCLSLC7A11CHAC1SYNCSLC9A2CASKIN1ZDHHC1NIM1KPOMGNT2CYP24A1RASSF4LRP8ENPP3TLR10SSMEM1RAB12PARD6ANBEAL2CEP97PPARGC1BTHRASP9ZNF599GRAMD1CCCNODRAXINST3GAL5NR4A1GPR75IER5LINSIG1MC3R

Paper: PMC7604610
